Paper: PMC9772306
Gene lists read by software from the paper's tables and supplementary files (Rummagene). Names were converted to human gene symbols, whatever the organism studied; row order is not kept.

Column: 41598_2022_Article_26188.pdf-1-Unnamed_0
Genes (8): MT-ND3 MMAB MT-ND6 MT-ND5 MT-ND4 MT-ND1 MT-ND4L MT-ND2
